Paper: PMC6128721
Gene lists read by software from the paper's tables and supplementary files (Rummagene). Names were converted to human gene symbols, whatever the organism studied; row order is not kept.

Column: main.nxml--F
Caption: range, particle size was measured and summarizes the result of the statistical design in **Table 2**  The Composition of the prepared clonazepam Cubosomes Cl-Cu formulae and the measured parameter (n = 3)PS (nm)CAC2C3C4C5C6C7C8C9C10C11C12C13C14C15
Genes (10): C12orf57 C2 C3 C4A C5 C6 C7 C9 PLAC8 SUPT20H
